Paper: PMC6329296
Source: Rummagene, which extracts columns of genes from supplementary tables. Genes are given as human symbols even where the study used another organism, and not in the table's order.

Column: v1.xml-Table_1-Hypomethylated_in_CSC-treated_vs_controls
Genes (43): ABCC6, ADGRG3, ADORA2A, ARR3, ATP10A, BAGE, C2orf66, CCND1, CCRL2, CFLAR, CHRFAM7A, DGCR2, DNM1L, DNTTIP2, FXN, GARIN6, GHRH, GNAS, HOXA9, IL1RAPL2, ITM2A, MC2R, MOB3A, MSR1, MYO16, NCKAP1L, NIBAN3, NMBR, NOS3, OTULINL, PPP3R2, PRRG2, RAB11FIP1, RLN1, SLC26A3, SUMF1, TBC1D21, TFF2, UROS, VHL, XKRX, ZNF264, ZNF467

Column: v1.xml-Table_1-Unnamed_3
Genes (45): ADAMTS17, C1QTNF1, CALCA, CFAP100, CILP2, CLSTN2, CPT1A, DOCK2, DRD1, DRD5, EPHX4, GAD1, GATA4, GRID2, HSPB1, INA, INSR, KCNJ8, KIF1A, LOX, MEGF11, MKX, MOXD1, NAALAD2, NELL2, NMUR1, PLD5, PNMA2, PRRX1, PTGDR, PTN, RARB, RASA4, RASSF1, RNLS, SLC26A11, SOCS1, STON1, TGFBR1, TRPA1, TSSK3, TUBB2B, UBE2G1, VAV3, WNT3A

Column: v1.xml-Table_2-Top_50_genes_up-regulated_in_soft-agar_clones_without_CSC_vs_control
Genes (47): ADAM19, APOBEC3B, CATSPER1, CD83, CDH2, CSF3, CXCL8, CYP26B1, E2F2, EEF1A2, ESM1, FABP4, FAM43A, GCNT3, GFPT2, HOXB5, ITM2C, KHDRBS3, KLK5, KLK6, KYNU, LHX1, LTB, MAL2, MDM2, MRGPRX4, NTSR1, NUAK2, PACSIN2, PDPN, PLCG2, POLDIP3, PTGES, RAB3IL1, RRP7A, SEMA4D, SERPINA1, SERPINA5, SH3KBP1, SLC19A1, SPANXB1, TFAP2C, TGM2, TIMP2, TNFRSF10D, VGLL1, XYLT1

Column: v1.xml-Table_2-Top_50_genes_down-regulated_in_soft-agar_clones_with_CSC_vs_control
Genes (47): ABCC3, AKR1B10, AKR1C3, AKR1C4, ALDH3A1, ANXA10, APOBEC3B, CLIC3, CSF2, CXCL8, CYP1A1, CYP1B1, DHRS3, EEF1A2, EPHX1, FAM43A, FTH1, FTL, G6PD, GCLM, GCNT3, GDF15, GPX2, HMOX1, HSD17B2, IL13RA2, IMPA2, KLK5, KLK6, KLK9, KRT23, KYNU, MAL2, NUAK2, OLR1, PIR, PTGES, S100A8, S100A9, S100P, SPANXB1, SPANXC, STARD10, TFAP2C, TSPAN7, UGT1A6, ZP3

Column: v1.xml-Table_2-Unnamed_6
Genes (49): ADGRL2, AEBP1, ANGPTL4, ANO4, ARMCX6, BACE2, BNIP3, CA9, CAMP, CBS, CCNG2, CDC42EP5, CKMT1A, CKMT1B, CLCA2, COL8A1, CRIP2, DDIT4, DLL3, DUSP23, EFEMP1, EMP3, FAT2, FBN2, GJA1, GJB2, GSPT2, HSPB1, KRT14, KRT5, LXN, MGMT, MYO5C, NDRG1, NRCAM, PLD5, PRSS3, PTGS2, PTHLH, RPL39L, SLC2A3, SLC38A5, SNCA, STOM, TMEM47, TXNIP, UST, VIM, VLDLR

Column: v1.xml-Table_2-Unnamed_9
Genes (49): ADAMTS6, ADGRL2, AEBP1, ANGPTL4, ANO4, AOX1, ARHGDIB, ARMCX6, BACE2, BNIP3, CA9, CAV1, CCN1, CCN2, CD59, CDC42EP5, CDH4, COL8A1, DBN1, DKK1, DUSP23, EFEMP1, EMP3, F3, FBN2, FLRT2, G0S2, GSPT2, ITGA6, KCNMA1, KRT14, LAMA3, LMCD1, MARCHF4, MFAP5, PCDH7, PLD5, PLOD2, PRSS23, PRSS3, PTHLH, SERPINE1, SLC38A5, SPARC, SRPX, THBS1, TXNIP, VIM, VLDLR
